Paper: PMC3287847
Gene lists read by software from the paper's tables and supplementary files (Rummagene). Names were converted to human gene symbols, whatever the organism studied; row order is not kept.

Column: 1753-6561-5-S9-S13.nxml--Gene
Caption: the 15 genetic variants for which functional data were available. Of these 15 variants, 1**3**  Comparison of prediction programs with 15 functional variantsHNMTCCKARANP32CMTRRPMS2PAX4RETPRF1LRRK2BRCA2CYP4F2
Genes (10): BRCA2 CCKAR CYP4F2 HNMT LRRK2 MTRR PAX4 PMS2 PRF1 RET
